Paper: PMC7961459
Gene lists read by software from the paper's tables and supplementary files (Rummagene). Names were converted to human gene symbols, whatever the organism studied; row order is not kept.

Column: ijms-22-02598.nxml--Location
Caption: and the corresponding RNA-binding proteins that are components or have a functional relationship in **Table 1**  Membrane-less organelles and the corresponding RNA-binding proteinsStress granulesTARDBPATXN2TIA-1HNRNPA2B1HNRNPA1G3BP1PABPC1PTBP1SFPQYBX1HNRNPUL1FXRLBRSYNCRIPHNRNPHPFN1SOD1NucleolusNCLFBLADARB2HNRNPA3Cajal bodiesFUSNuclear specklesSRSF2ParaspecklesEWSR1TAF15SS18L1NONORBM14HNRNPFHNRNPMFAM98MATR3Nucleocytoplasmic shuttlingPARP1U2 snRNP
Genes (31): ADARB2, ATXN2, EWSR1, FBL, FUS, G3BP1, HNRNPA1, HNRNPA2B1, HNRNPA3, HNRNPF, HNRNPM, HNRNPUL1, LBR, MATR3, NONO, NR1H4, NUCLEOLIN, PABPC1, PARP1, PFN1, PTBP1, RBM14, SFPQ, SOD1, SRSF2, SS18L1, SYNCRIP, TAF15, TARDBP, TIA1, YBX1
